Source: Rummagene, which extracts columns of genes from supplementary tables. Genes are given as human symbols even where the study used another organism, and not in the table's order.

Genes (18): AR, ARID1A, CDX2, CTBP2, ERF, ETV7, FOXA1, FOXA2, FOXA3, GRHL1, GRHL2, HMG20B, HNF4G, HOXB13, MED12, TLE3, ZNF217, ZXDC
Column: main.nxml-Table_1-TF

Genes (52): AHR, AR, ARID1A, CDX2, CTBP2, CUL4A, DEAF1, DLX2, DLX4, EHF, ERF, ETV1, ETV2, ETV4, ETV7, FOXA1, FOXA2, FOXA3, FXR2, GATA2, GREB1, GRHL1, GRHL2, GTF2B, HMG20B, HNF4G, HOXB13, KAT8, KLF3, KLF5, KMT2C, L3MBTL4, MED12, MIER3, NKX3-1, NR1H2, NR1H3, OVOL3, PBX3, RBM25, SAP130, SMARCB1, TBP, TFE3, THAP1, TLE3, USF2, ZFAT, ZNF217, ZNF511, ZNF843, ZXDC
Column: mmc1.docx-3-TF

Paper: PMC11630664
